Paper: PMC8947600
Gene lists read by software from the paper's tables and supplementary files (Rummagene). Names were converted to human gene symbols, whatever the organism studied; row order is not kept.

Column: pcbi.1009395.s007.xlsx-Sheet1-Unnamed_0
Caption: the three cell lines considered, according to CCLE (Cancer Cell Line Encyclopedia) [9] (see **S6 Table**)  Expression data in TPM for genes implied in the gMCSs and ngMCSs shown in Fig 2 in the cell lines tested in Fig 3.They were derived from Cancer Cell Line Encyclopedia.(XLSX)  Click here for additional data file
Genes (8): DHFR GMPS HPRT1 PNP SLC29A2 TK1 TK2 XDH

Column: pcbi.1009395.s002.xlsx-Sheet1-7083
Caption: annotated in Recon3D were available, we determined 17 gMCSs and 291 ngMCSs involving DHFR (**S1**)  List of identified gMCSs involving DHFR with all nutrients present in Recon3D available in the growth medium.Gene Symbol and Entrez identifiers are provided for genes.(XLSX)  Click here for additional data file
Genes (8): CDIPT CMPK2 DHFR DPYD TK1 TREX2 TYMP UPP2

Column: pcbi.1009395.s002.xlsx-Sheet1-7084
Genes (5): DCTD DHFR SLC29A1 TK2 TREX1
